Paper: PMC10165318
Source: Rummagene, which extracts columns of genes from supplementary tables. Genes are given as human symbols even where the study used another organism, and not in the table's order.

Column: MCO2-4-e258-s001.docx-0-Up_PRP3-KD_vs_PRP3-wt
Caption: TXNL4B level increased in a dose‐ and time‐relationship of radiation in A549 cells (Figure **S1A,B**)  Supporting Information  Click here for additional data file
Genes (26): SALL2, SLX1B, MROH7, CASKIN1, IL7R, RHBDL3, TCERG1, PRPF40A, MATN1, POLD3, SULT1A4, CYP19A1, GTF2IRD2, CPM, MAP1A, CCDC12, FLT1, BCAS2, RBM22, RGPD5, GRPR, SGK2, LAMC3, OR51B4, GTPBP6, JAKMIP1

Column: MCO2-4-e258-s001.docx-0-Down_PRP3-KD_vs_PRP3-wt_2
Caption: TXNL4B level increased in a dose‐ and time‐relationship of radiation in A549 cells (Figure **S1A,B**)  Supporting Information  Click here for additional data file
Genes (27): HNRNPD, HBQ1, TMEM190, SPOCD1, MXRA8, C11orf98, SLC34A3, LRRC66, WNT4, SIK1, KCNJ9, TBC1D3D, LSMEM2, ZNF556, FBP1, LTB, LIMS3, TMSB15B, POPDC2, PHKG1, CYP26B1, RGPD6, GRIK5, CIMIP2A, CBLC, TMIE, KRT17
